Paper: PMC3321460
Source: Rummagene, which extracts columns of genes from supplementary tables. Genes are given as human symbols even where the study used another organism, and not in the table's order.

Column: JO2012-680796.nxml--Gene_symbol
Caption: 43, were further investigated in 44 ccRCC tissues by Q-PCR analysis. As shown in **Table 3**  Expression levels of MYC-target genes in ccRCC and adjacent normal tissuesBCL2CCND1PCNAPGK1VEGFA
Genes (20): AFM ANXA5 APOE CDC42 CHCHD2 CSN3 CTSS CXCL6 FRZB GNAI2 GSTA3 KRT23 LAMA3 NES SFRP2 SFRP4 SPARC TSPYL1 ZNF114 ZSCAN21

Column: JO2012-680796.nxml--Gene_name
Caption: 43, were further investigated in 44 ccRCC tissues by Q-PCR analysis. As shown in **Table 3**  Expression levels of MYC-target genes in ccRCC and adjacent normal tissuesBCL2CCND1PCNAPGK1VEGFA
Genes (5): BCL2 CCND1 PCNA PGK1 VEGFA
